Paper: PMC8487005
Gene lists read by software from the paper's tables and supplementary files (Rummagene). Names were converted to human gene symbols, whatever the organism studied; row order is not kept.

Column: main.nxml--Activity_levels_during_aging_young_aged
Caption: activity of genes within the attractors to published phenotypes of young and aged HSCs (**Table 1**)  Activity of genes in the aging processCARD14, IKBKB, CYLDTRAF5, LATMALT1NFKBIALYNERC1TNFRSSF13CCSNK2A1TNFSF14
Genes (6): CSNK2A1, ERC1, LYN, MALT1, NFKBIA, TNFSF14
